Paper: PMC7350750
Source: Rummagene, which extracts columns of genes from supplementary tables. Genes are given as human symbols even where the study used another organism, and not in the table's order.

Column: 12967_2020_2408_MOESM1_ESM.xlsx-output_IBD_muco_Imm-Symbol
Caption: Term Viewer (for IBD, CD, UC) and Gene Retriever (for IBDU) functions of LitLab [**1**]  Additional file 1: Table S1. LitLab Gene Retriever output of genes retrieved from PMIDs associated with IBD and mucosal immunity, and IDBU in humans
Genes (286): ABCB1, AHR, AKT1, ALB, ALPI, ANXA5, APC, ATG16L1, B2M, B3GNT2, BCAR3, BCL2, C1GALT1, C3, CASP1, CASP3, CASP9, CAT, CCK, CCL2, CCL20, CCL25, CCL28, CCL4, CCL4L2, CCL5, CCR10, CCR6, CCR7, CCR9, CD14, CD160, CD19, CD1D, CD2, CD22, CD274, CD28, CD34, CD40, CD40LG, CD44, CD68, CD69, CD79A, CD80, CD83, CD86, CD8A, CDAN1, CDH1, CDH2, CEACAM20, CEACAM6, CERK, CGAS, CLDN1, CLDN10, CLEC4D, CLEC7A, CORT, CREB3, CRH, CRP, CSF2, CTLA4, CUZD1, CX3CR1, CXCL1, CXCL10, CXCL11, CXCL8, CXCL9, CXCR3, DEFA5, DEFA6, DEFB1, DEFB103A, DEFB103B, DEFB4A, DNMT1, DUOX1, DUOX2, EDN1, EGF, EGFR, EIF4EBP1, FADD, FAM107B, FASLG, FAT1, FGF10, FGF7, FLG, FOXO4, FOXP2, FOXP3, FUT4, GATA3, GCNT1, GCNT7, GNAI1, GP2, GPR15, GPR83, GPX1, HLA-B, HLA-DRB1, HMOX1, HSPH1, ICAM1, IFIT1, IFITM1, IFNA1, IFNA2, IFNAR1, IFNG, IL10, IL11, IL12B, IL12RB2, IL13, IL13RA2, IL15, IL17A, IL17F, IL18, IL18BP, IL1B, IL1R1, IL2, IL21, IL22, IL22RA1, IL22RA2, IL23A, IL23R, IL25, IL26, IL27, IL2RA, IL3, IL31, IL32, IL33, IL33R, IL36R, IL37, IL4, IL4R, IL5, IL6, IL6R, IL6ST, IL7, IL7R, IL9, IL9R, IRAK1, IRAK3, IRF1, IRF4, IRGM, ISG15, ITGA4, ITGA5, ITGA6, ITGAE, ITGAM, ITGAX, ITGB2, ITGB7, JCHAIN, KCNN4, KLRB1, KRT8, LAMP1, LRRK2, LTA, LTB, LTBR, LY96, MADCAM1, MAPK14, MAPK3, MAST3, MBL2, MEFV, MGMT, MIB1, MICA, MICB, MPO, MR1, MTOR, MTR, MTTP, MUC1, MUC2, MUC3A, MUC3B, MUC4, MUC5AC, MUC5B, MUC6, MYD88, NFIL3, NFKB1, NFKBIA, NLRP3, NOD1, NOD2, NOS2, NRP1, PDCD1, PIGR, PLA2G2A, POMC, PTEN, PTPRC, QTGAL, RAB27A, RAB27B, RAB2A, RAG1, RAG2, RARRES2, REG3A, REG3G, RELA, RORC, RPS6, S100A9, SAA1, SELL, SERPINA1, SLC15A1, SLC7A11, SLPI, SOCS3, SPI1, SST, STAT1, STAT3, STAT4, STAT6, STING1, TAC1, TAC4, TACR1, TBX21, TBXT, TCF4, TCF7, TCF7L2, TFF1, TFF2, TFF3, TGFB1, TGFB2, TGFBI, TGM2, THY1, TJP1, TLR2, TLR4, TLR9, TMEM201, TMOD1, TNF, TNFAIP3, TNFRSF18, TNFRSF25, TNFSF13, TNFSF14, TNFSF15, TNFSF18, TRB, TSLP, VCAM1, VIL1, VIP, XBP1, XCL1, ZNF578, ZNF792

Column: 12967_2020_2408_MOESM1_ESM.xlsx-output_IDBU-Symbol
Genes (247): ABCC6, ABCC8, ABCG2, ACADS, ACTC1, ACTN2, ADAM17, ADCY3, ADM, AFP, ALB, APOA1, APOE, AQP1, AQP2, AQP9, AR, ASXL1, ATG16L1, AVP, B3GNT2, BCAR3, BCL2, BGLAP, BRAF, BRD4, BTBD8, CACNA1C, CALCA, CARD9, CASP3, CASP7, CAT, CAV1, CCL2, CD14, CD248, CD28, CD34, CD38, CD44, CD68, CD86, CD9, CDAN1, CDK9, CDKN1A, CDKN2A, CDKN3, CEBPA, CEBPB, CHIT1, CIMAP2, CLDN18, CLEC4E, CLPS, COL17A1, COL3A1, COL4A1, COL5A1, COL5A2, CRH, CRP, CSF2, CSF3, CTHRC1, CXCL1, CXCL10, CXCL13, CXCL2, CXCR6, CYP2E1, DCT, DDAH1, DDAH2, DDC, DEFB4A, DEFB4B, DMPK, ELK3, ELN, F2, F8, FLT3, FN1, GAL, GAPDH, GCK, GCLC, GLA, HECTD4, HEY1, HIF1A, HLA-B, HLA-DQA1, HLA-DRB1, HMGCR, HMOX1, HP, HRH4, HSF1, HSPA1A, HSPD1, IFNG, IGF1, IGFBP3, IKBKB, IL10, IL10RA, IL12B, IL13, IL17A, IL18, IL18BP, IL1A, IL1B, IL1R1, IL23R, IL27, IL4, IL5, IL6, INS, ITGAE, KCNH8, KCNN1, KCNN2, KCNQ2, KHDRBS3, LDB3, LGI1, LIPJ, LOC102724197, LOX, LPA, LSAMP, LTF, MC1R, MDK, MITF, MKI67, MME, MMP1, MMP14, MMP2, MMP3, MMP7, MMP9, MPO, MPST, MT-CYB, NAMPT, NCAM1, NCKIPSD, NDNF, NF1, NFE2, NFE2L2, NFKB1, NFKBIA, NOD2, NOS2, NOTCH3, NPM1, NPR1, NRAS, OPN3, P4HA2, PARP1, PDGFA, PDGFB, PDGFRA, PDGFRB, PDLIM3, PDPN, PDZK1IP1, PER1, PER2, PGLYRP1, PKM, PLG, PLOD2, PNLIP, POMC, POSTN, PPARA, PPARG, PPM1D, PRKCD, PRL, PROM1, PTGER4, PTGS2, PTH, QTGAL, REG4, RELA, RELN, REN, RPS18, SDHA, SERPINC1, SERPINE1, SERPINE2, SERPINH1, SIK1, SIRT1, SLC26A2, SLC29A3, SLC2A2, SLC6A14, SNX20, SOD1, SOSTDC1, SPP1, SST, SSTR2, TAGLN, TET2, TF, TFRC, TH, THBS2, TICAM2, TLR1, TLR2, TLR4, TLR9, TNC, TNF, TNFRSF1A, TNFRSF1B, TNFRSF6B, TNFSF15, TOP1, TPMT, TREM1, TST, TYK2, TYR, USP22, USP25, VCAM1, VNN1, VNN2, ZMIZ1, ZNF649
